Paper: PMC2937184
Gene lists read by software from the paper's tables and supplementary files (Rummagene). Names were converted to human gene symbols, whatever the organism studied; row order is not kept.

Column: v1.xml-Table_2-Gene_Symbol
Genes (16): BRCA2 BTD CDC73 CFTR COL1A2 DSP FRZB HAMP HFE HJV LAMB3 LPA MYBPC3 SLC26A2 SLC3A1 TMEM43

Column: v1.xml-Table_3a-Gene
Genes (9): ADRB1 ADRB2 BDNF CYP2C19 CYP2D6 CYP4F2 HMGCR SLCO1B1 VKORC1

Column: v1.xml-Table_3b-Gene
Genes (11): AHCY AK2 ERBB3 HLA-DRB5 MICA MYLK NOD2 SLC15A1 SLC22A8 SLC28A3 VKORC1
